Paper: PMC10120320
Gene lists read by software from the paper's tables and supplementary files (Rummagene). Names were converted to human gene symbols, whatever the organism studied; row order is not kept.

Column: mmc4.xlsx-Sheet1-Suppmentary_Table_3_The_gene_sets_annotated_in_KEGG_pathways_and_GSEA_analyses
Caption: Multimedia component 4
Genes (96): CSNK2B, PIDD1, MAP3K14, IL1B, MAP3K7, TIRAP, IL1R1, CSNK2A2, LTB, TRIM25, PLCG1, LY96, CXCL2, ZAP70, IRAK4, CARD10, LAT, PRKCQ, CXCL3, NFKBIA, TICAM2, PTGS2, TNFAIP3, BLNK, BCL2L1, CHUK, TICAM1, PARP1, CCL4, EDA2R, CCL19, TRAF3, LTA, TAB2, PIAS4, UBE2I, CFLAR, CXCL12, RIPK1, NFKB2, GADD45A, XIAP, CARD11, GADD45G, TNFSF13B, BCL2, RIGI, BCL10, TRADD, TAB1, NFKB1, BIRC2, IKBKG, TNFSF14, PRKCB, TLR4, LYN, EDAR, SYK, TNFRSF11A, TNFRSF13C, TRAF1, TNFSF11, LCK, MYD88, CARD14, RELB, CXCL1, EDA, CSNK2A1, ATM, CD40LG, IKBKB, TAB3, BIRC3, TRAF5, RELA, EDARADD, TRAF6, ICAM1, TNFRSF1A, PLAU, MALT1, GADD45B, IRAK1, ERC1, VCAM1, TNF, LBP, PLCG2, TRAF2, CYLD, CD40, CD14, LTBR, BTK

Column: mmc4.xlsx-Sheet2-Fibrogenic_gene_set
Caption: Multimedia component 4
Genes (35): FGF2, PDGFD, IL5, TGFB1, PDGFB, PDGFA, CCL3, IL6, ROS1, IL21, ACVR1C, ACVR2A, ACVR2B, CCL2, ACVR1, TNF, CCN2, VEGFC, IL1A, CCL4, IGF2, IL33, IL17A, IL13, PDGFC, VEGFB, EGF, ACVR1B, IL4, IL1B, IGF1, TGFB2, VEGFD, VEGFA, CCL20

Column: mmc4.xlsx-Sheet3-Cytokines_and_Chemokines_pathways
Caption: Multimedia component 4
Genes (264): GH1, IL17A, TNFRSF10C, CD27, IL3, IL4R, CD70, ACVR1, IL10RB, TNFRSF17, IL17RA, TNFRSF13B, TNFSF14, TNF, CCL4, CSF3R, IL18R1, TNFRSF10A, LTBR, CLCF1, CCL24, CCR1, CSF2RA, FLT1, TNFRSF4, CXCR6, CCL7, CXCL2, CSF2, TNFSF9, IL20RB, IFNA6, IL1R1, CXCL9, VEGFD, CD40, CSF1, IL2RG, IL23A, IL10RA, IL22, PDGFC, KIT, INHBB, VEGFC, CCR4, IFNA7, IL9R, IL5, CCL3L3, CXCL11, IL13RA1, TNFRSF25, IL1A, KITLG, CCR6, IL1RAP, IL18RAP, PDGFRA, LIF, IL6R, FLT3LG, CCR3, CXCL16, HGF, IFNGR1, PPBP, TNFRSF12A, CCL27, NGFR, IFNA4, TNFSF13B, OSMR, CCL25, PRL, IL25, IL15RA, TNFRSF11B, LEP, XCR1, VEGFB, TGFB3, TNFRSF6B, KDR, IL7, TNFSF18, IL2, IL13, TNFSF13, CCL13, PDGFRB, CCL20, CCL8, IFNGR2, EPOR, IFNA8, MPL, BMP7, AMH, TNFRSF11A, PDGFA, TNFRSF13C, CRLF2, CXCL10, FLT4, EDA, IL10, CCL18, CCR7, IL1B, IL18, CXCL8, PDGFB, IL3RA, ACVR1B, CXCL5, IL19, TNFRSF21, OSM, TGFB2, XCL1, TNFSF12, IL9, BMP2, CXCR4, PF4V1, CCR2, BMPR1A, CCR5, TNFRSF14, GDF5, PRLR, TNFRSF19, ACVR2A, MET, ACVR2B, TSLP, TNFRSF10D, GH2, TPO, IL1R2, CXCR3, BMPR2, IL21R, IL12RB2, IFNE, CCL3L1, IL6, PF4, INHBC, TGFBR2, CSF1R, IL6ST, TNFRSF18, IL2RB, IL12B, TNFRSF9, CCR8, IL4, CCL22, INHBA, CCL19, LTA, IL12RB1, EGF, IL17B, EPO, TNFSF4, IFNA21, IFNAR1, TNFSF8, CXCR5, CXCL3, XCL2, CXCL13, FAS, VEGFA, CXCL14, IL20RA, TNFSF11, CCL2, FLT3, TNFRSF10B, IL2RA, CXCL1, IFNA5, IL21, IL23R, CCL16, IL12A, CCL17, CCL26, LIFR, CXCR2, CSF2RB, IFNA17, IL7R, IFNAR2, TNFRSF1A, CCL4L2, IL11, ACVRL1, CCR10, CXCR1, IFNL1, IL17RB, IFNA13, CCL23, CCL28, CCL14, IFNB1, CCL11, IFNA16, TNFRSF8, IFNL2, CNTFR, LTB, RELT, TGFB1, EDAR, IFNA1, FASLG, IFNA10, CTF1, INHBE, IL20, CSF3, CCR9, CCL5, IL15, CCL15, IFNL3, CCL1, IFNK, CD40LG, CCL21, CX3CL1, TNFSF10, GHR, IFNG, LEPR, IL26, AMHR2, IL11RA, IFNA14, TGFBR1, TNFSF15, CNTF, BMPR1B, IL5RA, CXCL12, EGFR, IFNLR1, CCL3, IFNW1, IL22RA1, TNFRSF1B, CX3CR1, CXCL6, PLEKHO2, EDA2R, IL22RA2, IL24, IFNA2

Column: mmc4.xlsx-Sheet3-Unnamed_1
Caption: Multimedia component 4
Genes (188): PLCB3, CCL28, CCL5, CCR2, CCL17, ADCY1, GNB4, CCL16, ADCY3, CXCL16, PIK3R3, PLCB1, GNG7, CX3CR1, PTK2, PIK3R1, CXCL5, CCL4, GNG5, MAPK1, GNB3, RAF1, GNB2, ARRB1, GNG11, CX3CL1, CCR3, CCL27, ADCY9, STAT3, SHC1, GRK1, XCL2, CCL21, FGR, RAC2, ADCY2, STAT1, ITK, JAK2, GNG4, CXCR4, CXCL1, PREX1, PAK1, ELMO1, PTK2B, JAK3, CCL13, PRKCD, NRAS, CXCL3, HCK, PIK3R5, CRKL, CCL7, CXCL10, MAP2K1, CCL19, CRK, HRAS, CCR5, CSK, GNG8, CCL23, IKBKG, GNGT2, GNG3, RELA, GNAI3, CHUK, GNAI1, CCL3L3, CXCL11, VAV3, CCR6, ADCY8, CXCL12, SHC3, TIAM1, BRAF, SHC4, KRAS, PRKACG, STAT2, PF4, CCL3L1, CCR8, GRK7, PIK3CB, BCAR1, ARRB2, STAT5B, CXCL14, GNB5, LYN, ADCY5, CCL15, CCL11, CXCL9, PIK3CD, SOS2, WASL, CCL20, GNAI2, RHOA, PRKX, XCL1, RAP1A, PRKCZ, PPBP, PLCB2, CCR4, GRK5, CCL22, GRK4, CXCR5, AKT2, SOS1, GRK3, GSK3B, GNG13, PRKCB, TIAM2, RAC1, CCR10, CCR9, CXCR3, CCL8, WAS, AKT1, CXCR2, ADCY4, CCR1, CCL26, XCR1, ROCK1, GRB2, CCL2, CCL1, NFKBIB, ADCY7, NFKBIA, PIK3R2, ADCY6, PF4V1, GNG2, GRK2, CXCL8, CCL25, MAPK3, CXCR1, DOCK2, NFKB1, PXN, CCL4L2, PLCB4, RASGRP2, CXCL6, SHC2, CXCL2, CCL3, CCL24, PIK3CA, VAV1, NCF1, GNG10, CXCR6, PIK3CG, ROCK2, PARD3, GNGT1, CCL18, CCL14, GNG12, CCR7, RAP1B, IKBKB, PRKACB, GSK3A, GRK6, CXCL13, PRKACA, AKT3, GNB1, CDC42, FOXO3, VAV2

Column: mmc4.xlsx-Sheet4-Cell_Cycle_gene_set
Caption: Multimedia component 4
Genes (124): MDM2, CCNH, CDC7, ABL1, CCND2, YWHAZ, GADD45A, CDC45, E2F3, MCM4, CCNA1, CREBBP, CDC27, MCM2, DBF4, CDKN2B, CDC14A, CDKN1A, ESPL1, ANAPC1, YWHAE, E2F4, PLK1, CCNB3, ORC6, ATM, ANAPC5, PCNA, CDC26, ANAPC11, WEE2, CDC6, RBL1, CDC25C, ANAPC7, PRKDC, MAD2L2, YWHAH, HDAC1, SMAD3, GADD45B, RB1, ANAPC2, YWHAQ, CDKN1B, CDK2, TGFB1, SMC1A, ORC3, STAG1, CDC16, STAG2, TFDP1, RAD21, CDK1, CDC25B, HDAC2, MCM5, E2F5, FZR1, TP53, CDKN2C, CDKN2D, ANAPC10, EP300, MCM7, ORC2, PTTG1, WEE1, CCNE2, MCM3, SMAD2, CCNB2, CCND1, CUL1, CDKN2A, RBL2, SMC3, E2F1, PKMYT1, SKP1, CDK7, CDC23, CCND3, ANAPC13, ORC1, CCNA2, CCNB1, ANAPC4, E2F2, YWHAG, GADD45G, YWHAB, CHEK1, RBX1, CCNE1, BUB1, TGFB2, CDK4, TTK, BUB1B, CDC25A, ATR, CDC14B, GSK3B, CDK6, ORC4, MCM6, BUB3, SKP2, SMC1B, ZBTB17, CHEK2, MAD1L1, ORC5, CDC20, SFN, SMAD4, MAD2L1, CDKN1C, TGFB3, PTTG2, TFDP2, MYC
